Gene lists read by software from the paper's tables and supplementary files (Rummagene). Names were converted to human gene symbols, whatever the organism studied; row order is not kept.

Genes (126): AKR1B1, AKR1D1, AKT1, ANKFY1, ANKRD54, ANTXR2, APOB, ASPH, ATP5MC3, ATP6V0E1, BCCIP, BCKDK, CALM3, CAMK1, CCN2, CCNG1, CHD4, CLEC4G, COL14A1, COPB1, CORO1B, COXFA4, CPEB3, CRABP1, CREG1, CRTC2, CSF2RB, CSRP2, CSTB, CTSC, CYSTM1, DCUN1D3, DDRGK1, DERA, EIF4A1, ENPP3, EWSR1, EZR, FCGR2B, FDX1, GCN1, GLG1, GNB2, GOT1, GPRC5B, GRAMD4, GTF2H5, GZMA, HEXB, HMOX1, HOGA1, HPN, HSCB, ID3, KIFC3, KXD1, LGMN, LIN37, LTF, MCC, MEF2D, MGST1, MRPL49, MRPS17, MSN, MTA1, MYCT1, NDST1, NDUFAB1, NDUFB1, NDUFB5, NECAP2, NFS1, NOTUM, NPC2, OAZ1, OIT3, ORMDL3, PERM1, POU2AF3, PPBP, PPIF, PPP5C, PTGES3, QSER1, RAB5A, RMC1, RPIA, RPL28, RPS27, S100A12, S100A8, SAR1B, SELENOF, SKIC8, SKP1, SLC39A1, SLC39A7, SLC40A1, SLC43A3, SMARCA5, SNAPC1, SRSF2, TAF12, TBL1X, TEX30, TFPI, THY1, TINAGL1, TMED2, TMSB4X, TMTC3, TPST1, TRAM2, TSFM, TSPAN7, TUBGCP6, UCK1, UNG, VMA22, XPO1, YIPF5, YLPM1, ZC3H7B, ZFAND3, ZNF462
Column: 12864_2023_9794_MOESM4_ESM.xlsx-Sheet1-Unnamed_7
Caption: adapter and low quality sequences were trimmed off to attain clean reads. On average, **2**  Additional file 4: Table S2. Detailed summary of samples used in the study, with RNA quality parameters as well as complete information of sequence alignment

Genes (313): AAGAB, AAMDC, ABCG2, ABHD17B, ACTR3B, ADD1, AIF1L, AKR7A2, ALDH9A1, ANAPC11, ANK2, APEX1, ARHGEF12, ARL6IP6, ARRB1, ATF6, ATG101, ATG16L2, ATG4B, ATP5F1E, ATP5IF1, ATP5ME, ATP5MK, ATP5PF, ATP5PO, B4GALT5, BCAN, BLTP1, BLTP3B, BOD1, BRINP2, BTBD6, CACNG7, CADPS, CALM3, CAMSAP1, CCK, CCM2, CCNL1, CCNT2, CDH13, CDK2AP2, CDR2L, CELF3, CHCHD1, CIAO2B, CLASP1, CLNS1A, CLTC, CNOT6L, COX20, COX5A, COX6A1, COX7A1, COX7B, COX8A, CPEB2, CREG2, CST3, CTSF, CUL4A, CYB561, CYRIB, CYTH2, DBNDD2, DCTN6, DDI2, DDR1, DEAF1, DLG4, DLST, DNAJC6, DNAJC7, DNAL1, DNM1, DOC2A, DRD2, DUSP26, DUSP4, ELAVL2, EPB41L3, EPHA5, ERBB4, ESRRG, EXOC5, EYA3, FAM13A, FAM20C, FAT1, FBXO25, FIBP, FTH1, GABPA, GABRA1, GABRA2, GAD1, GDE1, GRAMD1B, HADHB, HDLBP, HEG1, HEXB, HINT1, IGF2R, ILK, ISCU, ITM2C, JMY, KBTBD3, KCNC1, KCNJ3, KLF13, KLHL24, KLHL27, KLHL32, LAMTOR3, LRPPRC, LRRK2, LRTM2, MAP1B, MAP2, MBD3, MDGA2, MED12L, MED13L, MED25, MED28, MEGF9, MGAT4B, MINDY2, MLC1, MRPL17, MRPL57, MSI2, MT-ATP6, MT-CO2, MT-CYB, MT-ND1, MT-ND3, MT-ND4, MT-ND6, MT3, MTSS2, MYEF2, NDUFA10, NDUFA6, NDUFA8, NDUFB1, NDUFB4, NFIB, NFKBIB, NGRN, NRBP1, NXPH1, ONECUT2, OPCML, ORMDL3, PBX1, PCDH1, PDCD6, PDE2A, PDE5A, PET100, PEX5L, PHF5A, PHLDB1, PIKFYVE, PISD, PLA2G6, PLCL2, PNPLA6, POLE4, PPP2R2C, PPP3R1, PRR7, PSAP, PSKH1, PSMD12, PTGES3, PTK2, PTPN4, PYGB, RAB11FIP3, RAB26, RAB5A, RALGAPA1, RALGDS, RAP1GAP, RASA1, RASL11B, RCC2, RESF1, RHOC, RIMKLB, RITA1, RLIM, RNF114, RNF38, ROBO2, ROMO1, RPH3A, RPL11, RPL13A, RPL23A, RPL31, RPL32, RPL34, RPL35A, RPL37A, RPL39, RPL7A, RPS15A, RPS17, RPS18, RPS19, RPS21, RPS23, RPS27, RPS27A, RPS28, RPS29, RPS7, SCMH1, SCYL1, SDHC, SEMA3E, SENP6, SERAC1, SERPINI1, SGTA, SLC25A28, SLC25A46, SLC32A1, SLC38A2, SLC39A1, SLC4A4, SLC5A3, SLC7A14, SLC7A2, SLC7A6OS, SLITRK1, SLITRK5, SMAD2, SMG1, SMIM26, SNCB, SNRPD2, SNX12, SNX13, SORL1, SOX6, SOX9, SPG11, SPIRE1, SPOCK1, SPON1, SRM, STK16, STMN2, STXBP5, SUCO, SV2B, SYNDIG1, SYNE2, SYNPR, SYT12, TAB1, TALDO1, TCTN1, TGFBR3, TIA1, TIMM8B, TLNRD1, TM7SF3, TMEM109, TMEM126A, TMEM258, TMOD3, TNKS, TNKS2, TOMM7, TPCN1, TRIM2, TRIM56, TRIM8, TRIP12, TRNP1, TSC22D1, TSPAN7, TSTD1, TTC9, TUBB3, UBASH3B, UBB, UBE2D2, UCHL3, UGGT1, UHMK1, UQCR10, USP13, USP31, USP34, UTP11, VAT1L, VEZT, WBP1L, WBP2, WDR11, WIZ, YTHDF1, YWHAG, ZIC2, ZNF513
Column: 12864_2023_9794_MOESM3_ESM.xlsx-Sheet1-Unnamed_7
Caption: after quality control, and used for further analysis. The reads after alignment to the Sscrofa**1**  Additional file 3: Table S1. Results of analysis of variance (One Way ANOVA) for ‘Unique Alignment’ of reads to reference genome, according to different sources of variation

Paper: PMC10720124
